Gene lists read by software from the paper's tables and supplementary files (Rummagene). Names were converted to human gene symbols, whatever the organism studied; row order is not kept.

Genes (10): EZH2, FLI1, GATA3, KLF4, RUNX1, SMAD3, SUZ12, TCF12, YY1, ZBTB33
Column: 41467_2020_14853_MOESM5_ESM.xlsx-Tested_uncharacterized_CREs_TFs-TF
Caption: for silencer function via massively parallel reporter assays (MPRA) using the STARR-seq41 approach in K56**2**  Supplementary Data 2

Paper: PMC7044160
